Gene lists read by software from the paper's tables and supplementary files (Rummagene). Names were converted to human gene symbols, whatever the organism studied; row order is not kept.

Genes (5): EBF2, JDP2, NR1H4, STAT3, VDR
Column: ADVS-12-2415756-s002.pdf-1-Unnamed_6

Genes (6): C2, C3, C4A, C5, C6, C7
Column: ADVS-12-2415756-s002.pdf-2-Unnamed_2; ADVS-12-2415756-s002.pdf-2-Unnamed_4

Genes (29): ADIRF, CCL2, CCN1, CCN2, CD36, CD9, COLEC11, EMP1, FABP4, FOSB, GPX3, ID1, ID3, IGFBP2, KLF6, MCL1, PRXL2A, RASD1, RERGL, RGCC, SERPINE1, STEAP4, TCF21, THBS1, THBS4, TSC22D1, TSHZ2, TXNIP, ZFP36
Column: ADVS-12-2415756-s002.pdf-3-Unnamed_0

Genes (22): ATF3, CREM, EGR1, FOS, FOSB, HES1, HMOX2, HOPX, ID1, ID3, ID4, JUNB, JUND, MAFF, MYC, NR4A1, NR4A3, TBX3, TCF21, TSHZ2, ZBTB16, ZBTB20
Column: ADVS-12-2415756-s002.pdf-3-Transcription

Genes (27): ADAMTS4, ASPN, C1S, C7, CCDC3, CCL2, CCN1, CCN2, CD44, COLEC11, FRZB, GAS6, GPX3, IGFBP2, IGFBP6, INS, NAMPT, PGF, PLAC9, PRSS1, RARRES2, SERPINE1, SERPINI1, SOD3, THBS1, THBS4, TIMP3
Column: ADVS-12-2415756-s002.pdf-3-Unnamed_1

Genes (28): ADAMTS4, APOLD1, CD36, CD9, COXFA4, COXFA4L2, CRYAB, DCBLD1, EMP1, FAM162A, FAM162B, FXYD6, GPRC5C, HIGD1B, KCNK17, MCL1, MGST3, MYADM, MYC, PRXL2A, PTGER3, RCAN2, SLC25A4, SLC2A3, SLC38A11, STEAP4, TM4SF1, TNFRSF12A
Column: ADVS-12-2415756-s002.pdf-3-Cell

Genes (30): APOE, C7, CCDC80, CCL19, CCL21, CCN1, CFH, COL1A1, COL1A2, COL3A1, COL5A2, COL6A2, COL6A3, FGF7, FN1, GBP1, GBP4, IFI27, IFI44L, IFI6, IFIT1, IFIT2, IFIT3, ISG15, LUM, MFAP4, OAS1, PLXDC1, PRSS23, SOD2
Column: ADVS-12-2415756-s002.pdf-3-Unnamed_2

Genes (22): CEBPB, EGR1, ETS1, FOS, FOSB, FOXO3, FOXS1, HIC1, ID4, IRF2, IRF7, JUN, LZTS1, MEF2C, MYC, NR4A1, PBX1, SP100, SP110, STAT1, STAT2, ZBTB20
Column: ADVS-12-2415756-s002.pdf-3-Transcription_1

Genes (30): APOE, APOL1, ASPN, C1R, C7, CCDC80, CCL19, CCL21, CCN1, CFH, COL1A1, COL1A2, COL3A1, COL5A2, COL6A2, COL6A3, FGF7, FN1, IGFBP5, IL32, ISG15, LGALS3BP, LUM, MFAP4, MGP, MMP11, PRSS23, SERPINI1, TNFAIP6, TNFSF13B
Column: ADVS-12-2415756-s002.pdf-3-Unnamed_3

Genes (29): ABCC9, AGRN, BST2, CD248, EPSTI1, F2R, FMO2, GPC3, IFI27, IFI6, IFITM1, KCNJ8, LY6E, MMP14, PCSK5, PLAAT4, PLPP1, PLXDC1, PROS1, PTGER1, S1PR3, THY1, TM4SF1, TMEM176A, TMEM176B, TNFSF13B, VAMP5, VCAM1, VMP1
Column: ADVS-12-2415756-s002.pdf-3-Cell_1

Genes (863): A2M, AADAT, ABCA5, ABCC1, ABLIM1, ACAA1, ACACB, ACAT2, ACOT11, ACOT7, ACP5, ADAM12, ADAMTS15, ADAMTS5, ADAMTS8, ADCY3, ADCYAP1R1, ADD3, ADGRL2, ADNP2, ADRB2, AEBP1, AFAP1L1, AFAP1L2, AGAP2, AGMO, AGRN, AGTR1, AKR7A3, ALCAM, ALDH1A3, ALDH4A1, ALPL, ALS2, ANGPT4, ANKDD1A, ANKH, ANKRD35, ANKRD6, AP1S2, AP2S1, APLNR, APP, AQP7, ARHGAP26, ARHGAP31, ARHGAP4, ARHGAP6, ARHGDIB, ARHGEF12, ARHGEF26, ARHGEF39, ARMC10, ARRDC3, ARSB, ASAH1, ATF7IP2, ATG4D, ATOH8, ATP1B2, ATPAF2, ATXN1L, AVPR1A, AZIN2, B2M, B3GLCT, B4GALNT1, BAG2, BAIAP2, BAIAP3, BCAR3, BCR, BDKRB1, BHLHE40, BIRC3, BLVRA, BMP1, BMP2, BMP7, BMPR1B, BNC2, BOP1, BPGM, BRAP, BRWD3, BTG1, C12orf76, C1QTNF6, C1R, C1S, C1orf198, C2CD5, C5, C7, C8orf88, CA13, CAB39, CADM1, CALR, CALU, CAMK2N1, CAPN10, CAPN5, CASKIN2, CAVIN2, CBFA2T3, CCDC141, CCDC17, CCDC180, CCDC30, CCDC80, CCM2, CCNG2, CD248, CD274, CD55, CD82, CD83, CD8A, CD9, CD99, CDC42EP3, CDH11, CDH19, CDH26, CDK18, CDK8, CDKN1B, CDKN2B, CDON, CEBPD, CELF2, CENPH, CEP131, CEP15, CERCAM, CERS6, CFAP221, CHMP5, CHRNE, CHST2, CIDEA, CIT, CITED2, CKB, CKS2, CLDN11, CLDN4, CLDN7, CLEC11A, CLIC3, CLMN, CMTM4, CNKSR3, CNNM4, COL13A1, COL15A1, COL18A1, COL1A1, COL1A2, COL21A1, COL25A1, COL27A1, COL4A1, COL4A2, COL5A1, COL6A1, COL6A2, COL6A3, COL8A1, COLEC11, COLGALT2, COMP, COPZ2, COX4I2, CPA1, CPB1, CPE, CPM, CPPED1, CPT1A, CPXM1, CRIM1, CSGALNACT2, CSNK1G3, CSPG4, CST3, CTHRC1, CTNNBIP1, CTRC, CTSB, CTSC, CTSZ, CUL4A, CXCL2, CYBA, CYP1B1, CYRIB, CYSLTR2, CYTH1, DACT1, DACT3, DCBLD1, DCBLD2, DCDC2, DDHD2, DENND1C, DENND3, DENND6B, DEPDC7, DES, DHRS11, DHRS3, DIO3, DNAJA1, DNAJB1, DNAJC12, DNAJC28, DNM1, DNM2, DNMT3A, DOCK5, DOCK7, DOK5, DORIP1, DPP3, DPY19L2, DRAM1, DSC3, DSE, DUSP16, DYNLT2B, EBF2, ECE1, EDA, EDARADD, EDIL3, EDNRA, EDNRB, EEF1D, EFEMP1, EFR3B, ELMO1, ELN, EMC6, EMILIN1, EMP3, ENDOD1, ENGASE, ENPEP, ENPP2, EPB41L1, EPHA1, EPHX1, EPS8, ESR1, EVA1B, EVC, EVL, F2R, F3, FABP5, FAM107B, FAM13C, FAM161A, FAM162A, FAM162B, FAM174A, FAM20C, FAM3A, FAM3B, FANK1, FAR1, FARS2, FBLN2, FBLN7, FBRSL1, FGFR1, FHL2, FHOD1, FIBIN, FKBP10, FN1, FOXL3, FOXP2, FOXRED2, FRMD3, FSTL1, FXYD2, FXYD6, FZD4, GAB3, GAPDH, GAS6, GAS7, GBGT1, GBP2, GCNT1, GCNT2, GET4, GHR, GIT1, GJA4, GJC1, GMDS, GNAS, GNG11, GNMT, GOLGA6L10, GOLIM4, GPC6, GPCPD1, GPD1L, GPM6B, GPR146, GPR155, GPR68, GPRC5A, GPRIN3, GPSM2, GPX3, GRIA3, GRK3, GSN, GSTM3, GTPBP2, GUCY1A2, GYPC, H2BC4, HACD3, HAS1, HEPN1, HES1, HGF, HID1, HIGD1B, HILPDA, HINFP, HLA-A, HLA-B, HLA-C, HMOX2, HOXA3, HPN, HRC, HSP90AA1, HSPA12A, HSPA1A, HSPA1B, HSPA8, HSPB8, HTATSF1, HTRA1, ICAM1, IER2, IER3, IFFO1, IFIT3, IFITM1, IFNGR2, IFT80, IGDCC4, IGFBP2, IGFBP6, IL16, IMMP2L, INPP4B, IRS2, ISG20, ISL1, ITGA1, ITGA2, ITGA7, ITGAV, ITGB1, ITGB4, ITGBL1, ITPK1, KAT2A, KCND3, KCNG1, KCNIP2, KCNJ2, KCNK17, KCNMB4, KCNS3, KCP, KCTD1, KCTD17, KCTD6, KDELR2, KIAA0232, KIAA0825, KIAA0930, KIF17, KIF2A, KLF4, KNOP1, KPNA2, KPNA3, KPTN, KRT8, KRTCAP3, LACTB, LAMB1, LAMC1, LAMC3, LAPTM4A, LARGE1, LAYN, LCA5L, LDLRAD4, LEPR, LGALS1, LGALS3BP, LHPP, LIMS1, LIN7A, LMBR1, LMO4, LONRF1, LOXL2, LRCH2, LRCOL1, LRP3, LRRC47, LSP1, LTBP1, LTBP2, LXN, LYPD1, LYPD3, LZTS1, MACROH2A2, MAGED2, MAML2, MAMLD1, MAN2A2, MANBAL, MAP4K4, MARCHF9, MARCKS, MARCKSL1, MARVELD2, MATN2, MBD6, MCAM, MCAT, MED13L, MEF2C, MEGF6, MEGF9, MEOX2, MEST, METTL8, MFAP2, MFAP4, MFSD2A, MICAL3, MICU1, MIER2, MKRN2OS, MMP14, MMP2, MN1, MNS1, MPP2, MPP7, MRC2, MT1A, MT1E, MT1G, MT1M, MT1X, MT2A, MTHFD2, MUC12, MUC3A, MVD, MYBBP1A, MYH9, MYL3, MYO10, NADSYN1, NALCN, NATD1, NAV2, NCF1, NCK2, NDE1, NDRG1, NDRG2, NECTIN4, NEK10, NEK6, NFASC, NFATC2, NFIC, NFKBIA, NFKBID, NFU1, NGF, NICOL1, NID1, NID2, NIP7, NLGN2, NMI, NMUR1, NNMT, NOD2, NOP53, NOVA1, NOX4, NPR3, NR3C2, NR4A2, NRCAM, NREP, NRN1, NRP1, NRXN2, NRXN3, NT5DC3, NTM, NTN4, OAF, OCLN, ODF2L, OLFML2A, OLFML2B, OLFML3, OSBPL3, OSBPL6, OSGIN1, OSR1, OSTF1, P4HA3, P4HB, P4HTM, PABPC1, PAF1, PAG1, PALM3, PAM, PAPPA, PARD3, PARD6G, PARM1, PARS2, PAWR, PCDH17, PCDH7, PCDHGC3, PCYT2, PDE1B, PDE1C, PDE2A, PDE9A, PDGFB, PDIA3, PDK4, PDLIM3, PDZD2, PEAK1, PEAR1, PEX11G, PHACTR1, PHKG2, PHLDA3, PHTF2, PI15, PI16, PI4KA, PKM, PLA2G1B, PLAT, PLAUR, PLBD2, PLCB3, PLCB4, PLCH1, PLEKHF1, PLEKHG1, PLEKHO2, PLIN4, PLK2, PLOD2, PLPP1, PLPP4, PLXDC1, PLXDC2, PLXNC1, PLXND1, PMEPA1, PNP, PODXL2, POLR2B, POSTN, POT1, PPARG, PPIB, PPIC, PPID, PPP1R18, PRDM16, PRKAR2B, PRKCH, PRKCZ, PRR5L, PRRG3, PRRX1, PRSS23, PTEN, PTGDR, PTGER1, PTGER3, PTGFRN, PTH1R, PXDN, QPCT, RAB12, RAB14, RAB20, RAB23, RAB31, RAB40B, RAI1, RAMP3, RAPGEF2, RARRES2, RASGRP2, RASL11B, RASSF2, RCC1L, RDH10, REM1, REXO1, RGS2, RGS5, RHOB, RHPN1, RINL, RMDN2, RMI1, RNASEH1, RND3, RNF122, RNF152, RNF157, RNF166, RNF24, RNF31, ROGDI, RPGRIP1L, RPL21, RPS6KB1, RRAD, RRBP1, RSAD2, RTL10, S100A11, S100A16, S100A6, S1PR3, SACK1D, SASH1, SAT1, SBSPON, SCAMP5, SCG2, SCGN, SCN4B, SCN7A, SCRG1, SDC2, SDC3, SEC24A, SELENBP1, SEMA5A, SERF2, SERPINB9, SERPINE2, SERPINF1, SERPINF2, SERPING1, SERPINH1, SFXN2, SGIP1, SH3BP5, SHC4, SHISA4, SIAH1, SIAH2, SIGMAR1, SIRAL2, SIRPA, SKIL, SLC12A2, SLC15A3, SLC16A9, SLC25A10, SLC25A18, SLC25A20, SLC25A42, SLC26A7, SLC27A1, SLC29A1, SLC2A4, SLC35C1, SLC37A4, SLC38A2, SLC43A2, SLC45A3, SLC5A7, SLC7A2, SLC7A5, SLC9A8, SLFN12L, SMG9, SMIM3, SMOX, SNAI1, SNAI2, SNAP25, SNCG, SOD2, SPAG8, SPARC, SPATA33, SPATS2L, SPECC1, SPHK1, SPOCK1, SPON2, SPRY2, SRC, SRD5A3, SREBF1, SRGN, SS18L1, SSRP1, ST3GAL3, ST3GAL4, ST6GALNAC2, STAC, STAG1, STEAP1, STEAP2, STEAP4, STK38, SULF1, SVEP1, SYCN, SYK, SYNDIG1, SYNE3, SYNGAP1, SYNGR2, SYNPO, SYT2, SYTL3, TANC1, TANC2, TAX1BP3, TBC1D15, TBC1D20, TBX3, TCF21, TCF7, TEAD4, TEFM, TENT5A, TESC, TFPT, TGFB1, THBS2, THBS4, THY1, TIMP1, TIMP3, TJP1, TK1, TLN2, TMC6, TMCC3, TMED6, TMEM107, TMEM117, TMEM130, TMEM135, TMEM182, TMEM220, TMEM38B, TMEM45A, TMEM68, TMSB10, TMTC1, TNFAIP2, TNFAIP3, TNFRSF21, TNFRSF6B, TNIP2, TNS3, TPK1, TPPP3, TPST1, TPST2, TRAF6, TRAPPC2B, TRIM52, TRIM9, TSHR, TSHZ2, TSKS, TSPAN11, TSPYL1, TTC12, TTYH1, TUBGCP5, TUT1, TXNIP, UACA, UAP1, UBE2M, UBE4B, ULK4, UNC5B, USP12, UVSSA, VAV1, VCAN, VIPR1, VIPR2, VLDLR, WARS1, WASF3, WDR5B, WIPF3, WNK4, WTAP, YPEL3, YRDC, ZBTB16, ZBTB26, ZC3H12A, ZC3H8, ZDHHC11B, ZNF2, ZNF213, ZNF239, ZNF266, ZNF337, ZNF382, ZNF416, ZNF442, ZNF555, ZNF610, ZNF630, ZNF699, ZNF775, ZNF827, ZNF844
Column: ADVS-12-2415756-s003.xlsx-Supplementary_Table_4-Unnamed_6

Genes (529): A2M, ABCC9, ABL2, ACTA2, ACTB, ACTG1, ACTN1, ACTN4, ACTR3, ADAMTS1, ADAMTS4, ADAMTS9, ADAP2, ADH1B, ADIRF, AEBP1, AFF4, AGTR1, AK1, AKAP12, AMD1, ANAPC16, ANGPTL4, ANKRD28, ANP32B, ANXA1, ANXA2, AOC3, APOE, APOLD1, ARF6, ARHGDIB, ARID5B, ARPC1A, ARPC1B, ARPC2, ASAH1, ASPN, ATF3, ATF4, ATG101, ATP1A1, ATP1B3, ATP2A2, ATP5MC3, ATP5MG, AVPR1A, BANF1, BAZ1A, BCAM, BCAS3, BHLHE40, BMP2, BST2, BTG2, BTG3, BZW1, C11orf96, C1QTNF2, C1R, C1S, C1orf21, C1orf56, C7, CADM1, CALM3, CAPNS1, CARHSP1, CAT, CAV1, CAV2, CAVIN1, CAVIN2, CAVIN3, CCDC107, CCDC3, CCDC80, CCL2, CCL21, CCN1, CCN2, CCND1, CCNI, CCNL1, CCT2, CD151, CD36, CD44, CD63, CD9, CDC42SE1, CDKN1A, CDKN2C, CEBPB, CFH, CHCHD10, CHD1, CHMP3, CHST2, CHSY1, CIRBP, CISD3, CLIC4, CLU, CNN2, COL14A1, COL18A1, COL1A1, COL1A2, COL3A1, COL4A1, COL4A2, COL5A1, COL5A2, COL6A2, COL6A3, COLEC11, COX4I1, COX5B, COX6A1, COX6C, COX7A2, COX7B, COX7C, COX8A, COXFA4, COXFA4L2, CREB3L2, CRIM1, CRIP1, CRIP2, CRISPLD2, CRYAB, CSNK1A1, CSPG4, CSRNP1, CSRP1, CSRP2, CST3, CTNNB1, CTSC, CTSF, CYCS, CYGB, CYSTM1, DBI, DCBLD1, DCN, DDX21, DDX39A, DDX3X, DDX5, DEPP1, DHX15, DKK3, DNAJA1, DNAJB4, DSTN, DUSP1, DUSP14, DYNLL1, ECRG4, EDNRB, EGFL6, EGR1, EIF3A, EIF3J, EIF4A1, EIF4A3, EIF5A, EIF5B, ELOVL5, EMP1, EMP3, ENAH, EPB41L2, ERRFI1, ETF1, ETS1, ETS2, F2R, FABP4, FABP5, FAM13C, FAM162A, FAM162B, FBLIM1, FBLN1, FBXO32, FBXO8, FERMT2, FHL1, FHL2, FILIP1L, FLNA, FN1, FOS, FOSB, FOSL2, FOXF1, FOXS1, FRZB, FSTL1, FSTL3, FXYD6, GADD45B, GAS6, GBP1, GEM, GGT5, GJA4, GNG11, GNL3, GPAT2, GPBAR1, GPM6B, GPR20, GPR4, GPRC5C, GPX3, GSN, GUCY1A1, GUK1, GYPC, H4C3, HCFC1R1, HES4, HEYL, HIF1A, HIGD1B, HIPK2, HLA-B, HLA-C, HMGN2, HMGN3, HNRNPAB, HNRNPDL, HNRNPU, HOPX, HOXB2, HSP90AB1, HSPA2, HSPA9, HSPB1, HSPB2, HSPD1, HSPE1, ID1, ID3, ID4, IFITM1, IGFBP2, IGFBP6, IL32, IL6ST, ILK, ITM2C, JAG1, JUN, JUNB, JUND, KANK2, KCNJ8, KCNK17, KDM6B, KLF6, KLHL23, KNOP1, KPNA2, KPNB1, LAMA4, LAMB1, LAMC1, LAPTM4A, LARP1, LASP1, LBH, LDB3, LDHA, LEPROT, LGALS1, LGALS3, LIMA1, LMCD1, LMNA, LMO4, LOXL2, LPL, LPP, LRPAP1, LRRFIP1, LTBP4, LURAP1L, LYRM4, MAFF, MAGEF1, MAP2K3, MAP3K20, MAP3K7CL, MAPRE2, MARCKS, MAT2A, MCAM, MCL1, MEF2C, MGLL, MGP, MGST2, MGST3, MIDN, MRPL34, MSRB3, MT1A, MT1M, MT1X, MT2A, MTUS1, MYADM, MYC, MYH11, MYH9, MYL12A, MYL6, MYL9, MYLK, NAMPT, NCOA7, NDRG2, NDUFA1, NDUFB7, NDUFS8, NECTIN2, NFE2L2, NIBAN1, NID1, NME1, NNMT, NOL3, NOP16, NOP58, NR2F2, NR4A1, NR4A3, NTRK2, NUCLEOLIN, NUDT4, NXT1, OAZ2, OLFML2A, OLFML2B, PAG1, PALLD, PCBP1, PCSK7, PDCD5, PDGFA, PDGFRB, PDLIM1, PDLIM3, PDLIM5, PDLIM7, PEA15, PER1, PFDN2, PGF, PHLDA1, PHLDA2, PKIG, PLAC9, PLEC, PLN, PLOD1, PLPP1, PPDPF, PPIB, PPP1R12B, PPP1R15A, PRDX2, PROS1, PRRX1, PRXL2A, PTEN, PTGER1, PTGER3, PTGIR, PTK2, PTMA, PTN, PTP4A1, PTP4A3, PTPN1, PXDN, RAN, RAP2A, RARRES2, RASD1, RBM25, RBM39, RBPMS2, RCAN2, RERGL, RGCC, RGS5, RHEB, RHOBTB3, RHOQ, RND3, RNF152, RPF2, RPL22L1, RPL36A, RUNX1, S100A10, S100A11, S100A4, SAMHD1, SASH1, SDC2, SELENBP1, SELENOS, SELENOW, SERPINE1, SERPINF1, SERPING1, SERPINI1, SERTAD1, SET, SF1, SFPQ, SGCA, SGCE, SGIP1, SH3BGRL, SLC25A4, SLC2A3, SLC38A11, SLC38A2, SLC7A2, SLIT3, SNAI2, SNCG, SNRPB, SNRPN, SOCS2, SOCS3, SOD3, SORBS2, SPARC, SPARCL1, SPRY2, SPTBN1, SRGN, SRM, SRPX, SRSF2, SRSF6, SRSF7, STAT3, STEAP4, STX12, SYNCRIP, SYNPO2, SYTL2, TAF1D, TAGLN, TBX2, TBX3, TCF21, TCIM, TDO2, TENT5A, TES, TESC, TFPI, THBS1, THBS4, THY1, TIMP2, TIMP3, TM4SF1, TMEM165, TMEM176A, TMEM176B, TMEM204, TMEM59, TMSB10, TNFRSF12A, TNFRSF21, TOB1, TOB2, TOP1, TPM1, TPM2, TPM3, TPM4, TPPP3, TSC22D1, TSHZ2, TSPAN8, TSPO, TUBA1B, TUBA1C, TUBB4B, TUBB6, TXN, TXNIP, UBC, UBE2N, UGCG, UQCR11, UQCRB, UQCRH, VASN, VCL, VIM, VMP1, WDR43, WTAP, YBX3, YWHAG, YWHAQ, YWHAZ, ZBTB20, ZFAND5, ZFHX3, ZFP36, ZFP36L1, ZFYVE21, ZYX
Column: ADVS-12-2415756-s005.xlsx-Supplementary_Table_5_CPSCs-Unnamed_6

Genes (897): A2M, ABCA8, ABCC9, ACTA2, ACTB, ACTG1, ACTG2, ACTN1, ACTN4, ADAMTS1, ADAMTS12, ADAMTS9, ADAP2, ADAR, ADD3, ADGRA2, ADGRF5, ADH1B, ADH5, ADIRF, ADISSP, ADRM1, AEBP1, AGRN, AGT, AHNAK, AKAP12, ALDH1A1, ANGPT2, ANKRD10, ANKRD29, ANTXR1, ANXA1, ANXA2, AOC3, AOPEP, AP2S1, APLNR, APLP2, APOC1, APOE, APOL1, APOL2, APOL3, APOL6, APOLD1, APP, ARHGAP15, ARHGAP29, ARHGDIB, ARHGEF12, ARHGEF17, ARHGEF7, ARID5B, ARL2, ARL6IP5, ARLN, ARMCX3, ARPC1A, ARPC2, ASAH1, ASPN, ATF3, ATP1B3, ATP2B4, ATP5F1B, ATP5F1E, ATP5MK, ATP6AP2, ATP6V0E1, AVPR1A, AXL, B2M, B4GALT1, BBX, BCAM, BGN, BHLHE40, BMP1, BST2, BTF3, BTG1, BTG2, BTG3, BUD31, C11orf96, C12orf57, C12orf75, C1GALT1C1, C1QTNF1, C1R, C1S, C1orf54, C2, C5orf15, C7, CADM1, CALCOCO2, CALD1, CALM2, CALR, CALU, CAMK2N1, CAMTA1, CAP1, CARD16, CARHSP1, CAV1, CAV2, CAVIN1, CAVIN2, CAVIN3, CBX6, CCDC102B, CCDC107, CCDC3, CCDC80, CCDC85B, CCL19, CCL2, CCL21, CCN1, CCN2, CCND1, CCNL1, CCT4, CD151, CD164, CD248, CD302, CD36, CD44, CD59, CD63, CD9, CD99, CDC42BPA, CDH6, CDKN1A, CEBPB, CEBPD, CFH, CFHR1, CFI, CFLAR, CHMP5, CHST2, CIRBP, CITED2, CLEC11A, CLEC2B, CLIC1, CLIC4, CLSTN3, CLU, CNN1, CNN3, CNP, CNR1, COBLL1, COL14A1, COL15A1, COL18A1, COL1A1, COL1A2, COL3A1, COL4A1, COL4A2, COL5A1, COL5A2, COL5A3, COL6A1, COL6A2, COL6A3, COLEC11, COX17, COX4I2, COX6A1, COX7A1, COX7A2, COXFA4, COXFA4L2, CPE, CPM, CPQ, CPXM1, CREG1, CRIM1, CRIP1, CRIP2, CRISPLD2, CRYAB, CSPG4, CSRP1, CSRP2, CST3, CTNNB1, CTRB2, CTSA, CTSB, CTSC, CTSD, CTSF, CTSK, CTSS, CXCL12, CYBA, CYBRD1, CYCS, CYGB, DAAM1, DAD1, DCBLD1, DCN, DDOST, DDX1, DECR1, DEGS1, DEPP1, DHPS, DLC1, DMPK, DNAJA1, DNAJB1, DNAJB4, DNAJC1, DNAJC15, DNPEP, DSTN, DTWD1, DUSP1, DYNLT1, DYNLT3, ECE1, ECM1, ECM2, ECRG4, EDIL3, EDNRA, EEF1A1, EEF1D, EFEMP1, EFEMP2, EFHD1, EGFL6, EGR1, EHD2, EIF2AK2, EIF2S3, EIF3E, EMC7, EMILIN1, EMP1, ENAH, ENG, ENO1, ENPEP, ENTPD1, EPAS1, EPB41L1, EPB41L2, EPHX1, EPSTI1, ERP44, ERRFI1, EVA1B, EXOSC8, F10, F2R, F3, FABP4, FABP5, FAM107B, FAM13C, FAM162A, FAM162B, FAU, FBLN1, FBXO32, FGF7, FHL1, FHL2, FHL5, FILIP1, FILIP1L, FKBP10, FKBP5, FLNA, FMO2, FMOD, FN1, FOS, FOSB, FOSL2, FOXF1, FOXO3, FRMD3, FRMD4A, FSTL1, FSTL3, FTH1, FTL, FXYD1, FXYD5, FXYD6, GABARAPL2, GADD45B, GADD45GIP1, GAPDH, GAS6, GBP1, GBP2, GBP4, GEM, GGT5, GJA4, GJC1, GLIPR1, GLUL, GMFG, GNG11, GPAT2, GPC3, GPM6B, GPNMB, GPR4, GPRC5C, GPX3, GPX4, GRINA, GRK5, GRN, GSDMD, GSTO1, GUCY1A1, GUCY1A2, GYPC, H3-3B, HAPLN3, HCFC1R1, HEBP1, HES4, HEYL, HIC1, HIGD1B, HLA-A, HLA-B, HLA-C, HLA-E, HLA-F, HMGN2, HMOX2, HNRNPH1, HOPX, HPF1, HSD17B11, HSP90B1, HSPA2, HSPA5, HSPA8, HSPB1, HSPB2, HSPB6, HTRA1, ID3, ID4, IER2, IFI16, IFI27, IFI27L2, IFI35, IFI44, IFI44L, IFI6, IFIT1, IFIT2, IFIT3, IFIT5, IFITM1, IFITM3, IFNGR1, IGFBP2, IGFBP4, IGFBP5, IGFBP6, IGFBP7, IKBIP, IL1R1, IL32, IL6ST, IMMP2L, IMPDH2, INAFM1, IRAG1, IRF2, IRF2BP2, IRF7, ISG15, ISLR, ITGA1, ITGA3, ITGB1, ITGB5, ITM2B, ITM2C, JAG1, JUN, JUNB, JUND, KANK2, KCNJ8, KCNMB1, KDELR2, KLF6, KLF9, KLHL23, KRTCAP2, LAMA4, LAMA5, LAMB1, LAP3, LAPTM4A, LBH, LDHB, LGALS1, LGALS3, LGALS3BP, LGALSL, LGI4, LHFPL6, LIMS1, LITAF, LMCD1, LMNA, LMO4, LMOD1, LOXL2, LPL, LPP, LRPAP1, LTBP1, LTBP4, LUM, LY6E, LZTS1, MAGED2, MAGEH1, MAP3K20, MAP3K7CL, MAP7D3, MAPRE2, MARCKS, MARCKSL1, MCAM, MCL1, MDK, MED21, MEF2C, MEF2D, MFAP4, MFGE8, MGLL, MGP, MGST2, MGST3, MLF2, MMP11, MMP14, MPHOSPH10, MPZL1, MRGPRF, MRPL27, MRPL34, MSRB3, MT-ND2, MT-ND3, MT1A, MT1E, MT1F, MT1M, MT1X, MT2A, MTHFD2, MTUS1, MX1, MX2, MXRA8, MYC, MYDGF, MYH11, MYH9, MYL12A, MYL12B, MYL6, MYL9, MYLK, MYO1B, MZT2A, NAA38, NAMPT, NAPA, NBL1, NCOA7, NDFIP1, NDN, NDRG2, NDUFB5, NDUFS6, NECTIN2, NES, NET1, NEURL1B, NEXN, NFASC, NFIA, NFIB, NFIC, NFKBIA, NGF, NGFR, NIBAN1, NICOL1, NID1, NID2, NMI, NNMT, NOL3, NOP53, NOTCH3, NPC2, NPDC1, NPTN, NR4A1, NREP, NRIP2, NRP1, NTN4, NTRK2, NUDT4, NUPR1, OAF, OAS1, OAS2, OAS3, OAZ2, ODF2L, OLFML2A, OLFML2B, OLFML3, OR51E1, OSMR, OSTC, P4HB, PABIR1, PAG1, PALLD, PARP10, PARP14, PARP9, PBX1, PCOLCE, PCSK5, PDGFA, PDGFRB, PDIA3, PDIA4, PDK4, PDLIM2, PDLIM3, PDLIM4, PDLIM5, PDLIM7, PEBP1, PFDN5, PFN1, PGF, PGLS, PHF11, PHLDA1, PHLDA2, PI15, PIM1, PKM, PLAAT4, PLAC9, PLAT, PLD3, PLN, PLOD1, PLP2, PLPP1, PLPP3, PLSCR1, PLTP, PLXDC1, PLXND1, PMEPA1, PML, PMP22, PNPT1, PNRC1, POSTN, PPA1, PPDPF, PPFIBP1, PPIA, PPIB, PPIC, PPM1G, PPP1CB, PPP1R11, PPP1R12B, PPP1R14A, PPP1R15A, PQBP1, PRDX4, PRELP, PRNP, PROCR, PROS1, PRR13, PRRX1, PRSS23, PRXL2A, PSMA1, PSMA3, PSMA4, PSMA7, PSMB1, PSMB10, PSMB8, PSMB9, PSME1, PSME2, PTGER1, PTGER3, PTGIR, PTK2, PTMA, PTN, PTP4A1, PTP4A3, PTPRA, PTPRG, PXDN, RAB31, RACK1, RARRES1, RARRES2, RASD1, RBMS3, RBP1, RCAN2, RCN1, RCN3, RERG, RERGL, RGS16, RGS5, RHOB, RHOBTB3, RHOC, RIGI, RNASE4, RNF114, RNF115, RNF145, RNF152, RNF213, RNF24, RNPEP, ROCK1, RPL10, RPL10A, RPL11, RPL12, RPL13, RPL13A, RPL14, RPL17, RPL18, RPL18A, RPL19, RPL21, RPL23A, RPL26, RPL27A, RPL29, RPL3, RPL30, RPL31, RPL32, RPL34, RPL35A, RPL36, RPL41, RPL5, RPL6, RPL7, RPL7A, RPL9, RPLP0, RPN2, RPS10, RPS12, RPS13, RPS14, RPS15, RPS15A, RPS17, RPS18, RPS19, RPS2, RPS23, RPS27A, RPS28, RPS3, RPS4X, RPS5, RPS6, RPS8, RPS9, RPSA, RSF1, RSL1D1, RTN4, S100A10, S100A13, S100A4, S100A6, S1PR3, SAMD9, SAMD9L, SAMHD1, SAT1, SBDS, SCARB2, SCPEP1, SDC2, SELENOM, SELENOP, SELENOW, SEMA5A, SERPINE1, SERPINF1, SERPING1, SERPINH1, SGCA, SGCE, SGIP1, SH3BGRL, SHFL, SKP1, SLC12A2, SLC25A4, SLC25A5, SLC38A11, SLC38A2, SLFN5, SLIRP, SLIT3, SLX9, SMOC2, SNCG, SNRPD1, SNX6, SNX9, SOCS3, SOD1, SOD2, SOD3, SORBS2, SORT1, SP100, SP110, SPARC, SPARCL1, SPATS2L, SPON2, SPRY1, SPTBN1, SQSTM1, SRA1, SRGN, SRPX, SRSF5, SRSF7, SSR2, SSR3, SSR4, SSRP1, STAT1, STAT2, STAT3, STEAP4, STING1, SUGT1, SULF2, SUMF2, SUPT4H1, SYNE2, SYNGR2, SYNPO, SYNPO2, SYTL2, TAGLN, TAP1, TAP2, TAPBP, TBC1D1, TBX2, TCEAL4, TCF21, TCIM, TDO2, TENT5A, TESC, TFPI, TGFB3, TGFBR2, THAP7, THBS1, THBS4, THY1, TIMP1, TIMP2, TIMP3, TINAGL1, TLE1, TLN1, TM4SF1, TMBIM4, TMEM109, TMEM176A, TMEM176B, TMEM204, TMEM219, TMEM256, TMEM38B, TMEM59, TMSB10, TMT1A, TNC, TNFAIP6, TNFRSF12A, TNFRSF21, TNFSF13B, TNS1, TOB1, TOB2, TOMM7, TPM1, TPM2, TPPP3, TRAPPC1, TRIM22, TRIM56, TRIM69, TRPC6, TSC22D1, TSC22D4, TSPAN4, TSPO, TWSG1, TXNIP, TYMP, UACA, UBA2, UBB, UBC, UBE2A, UBE2L6, UQCRH, UQCRQ, UTRN, VAMP5, VCAM1, VCL, VCP, VMP1, WARS1, WDR1, WFDC1, WTAP, XAF1, YBX3, ZBTB16, ZBTB20, ZEB1, ZFHX3, ZFP36, ZFP36L1, ZFP36L2, ZMAT2, ZMIZ1, ZNHIT1, ZYX
Column: ADVS-12-2415756-s005.xlsx-Supplementary_Table_5_TPSCs-Unnamed_6

Genes (42): ACE, AGTR1, ALAS2, ALDOA, AR, ASS1, BAX, BNIP3, CA9, CCN2, CCR7, CXCR4, E2F3, EDN1, EDNRB, ENO1, EPO, FGF2, HBEGF, ITGB2, LDHA, LEP, MET, MICA, MIF, MMP2, NR4A1, NT5E, PGK1, PTGES, RORA, SETD2, SLC2A1, SOCS1, TERT, TGFB3, TIMP2, TWIST1, VEGFA, VIM, WASF3, XPC
Column: ADVS-12-2415756-s006.xlsx-Supplementary_Table_6-Supplementary_Table_6_Signature_genes_used_to_define_functional_genesets

Genes (200): ACKR3, ADM, ADORA2B, AK4, AKAP12, ALDOA, ALDOB, ALDOC, AMPD3, ANGPTL4, ANKZF1, ANXA2, ATF3, ATP7A, B3GALT6, B4GALNT2, BCAN, BCL2, BGN, BHLHE40, BNIP3L, BRS3, BTG1, CA12, CASP6, CAV1, CAVIN1, CAVIN3, CCN1, CCN2, CCN5, CCNG2, CDKN1A, CDKN1B, CDKN1C, CHST2, CHST3, CITED2, COL5A1, CP, CSRP2, CXCR4, DCN, DDIT3, DDIT4, DPYSL4, DTNA, DUSP1, EDN2, EFNA1, EFNA3, EGFR, ENO1, ENO2, ENO3, ERO1A, ERRFI1, ETS1, EXT1, F3, FAM162A, FBP1, FOS, FOSL2, FOXO3, GAA, GALK1, GAPDH, GAPDHS, GBE1, GCK, GCNT2, GLRX, GPC1, GPC3, GPC4, GPI, GRHPR, GYS1, HACL2, HAS1, HDLBP, HEXA, HK1, HK2, HMOX1, HOXB9, HS3ST1, HSPA5, IDS, IER3, IGFBP1, IGFBP3, IL6, INHA, IRS2, ISG20, JMJD6, JUN, KDELR3, KDM3A, KIF5A, KLF6, KLF7, KLHL24, LALBA, LARGE1, LDHA, LDHC, LOX, LXN, MAFF, MAP3K1, MIF, MT1E, MT2A, MXI1, MYH9, NAGK, NCAN, NDRG1, NDST1, NDST2, NEDD4L, NFIL3, NOCT, NR3C1, P4HA1, P4HA2, PAM, PCK1, PDGFB, PDK1, PDK3, PFKFB3, PFKL, PFKP, PGAM2, PGF, PGK1, PGM1, PGM2, PHKG1, PIM1, PKLR, PKP1, PLAC8, PLAUR, PLIN2, PNRC1, PPARGC1A, PPFIA4, PPP1R15A, PPP1R3C, PRDX5, PRKCA, PYGM, RBPJ, RORA, RRAGD, S100A4, SAP30, SCARB1, SDC2, SDC3, SDC4, SELENBP1, SERPINE1, SIAH2, SLC25A1, SLC2A1, SLC2A3, SLC2A5, SLC37A4, SLC6A6, SRPX, STBD1, STC1, STC2, SULT2B1, TES, TGFB3, TGFBI, TGM2, TIPARP, TKTL1, TMEM45A, TNFAIP3, TPBG, TPD52, TPI1, TPST2, UGP2, VEGFA, VHL, VLDLR, WSB1, XPNPEP1, ZFP36, ZNF292
Column: ADVS-12-2415756-s006.xlsx-Supplementary_Table_6-Unnamed_1

Genes (99): A2M, ADAM12, ADAM19, ADAM9, ADAMTS1, ADAMTS14, ADAMTS2, ADAMTS3, ADAMTS4, ASPN, BGN, BMP1, BMP2, CAPN15, CASK, COL11A1, COL12A1, COL15A1, COL16A1, COL1A1, COL1A2, COL23A1, COL27A1, COL3A1, COL4A1, COL4A2, COL5A1, COL5A2, COL5A3, COL6A1, COL6A2, COL6A3, COL6A6, COL7A1, COL8A1, COL8A2, COLGALT1, COMP, CTSK, DST, EFEMP2, ELN, EMILIN1, FBLN2, FBN1, FBN2, FGF2, FN1, FURIN, HAPLN1, HSPG2, ICAM2, ITGA1, ITGA11, ITGA5, ITGA8, ITGA9, ITGB3, ITGB5, LAMA1, LAMA2, LAMA4, LAMB1, LAMB2, LAMC1, LOX, LOXL1, LOXL2, LOXL3, LTBP2, MFAP2, MFAP4, MMP11, MMP14, MMP15, MMP2, NID1, NTN4, P3H1, P3H3, P4HA2, P4HA3, PECAM1, PLEC, PLOD1, PLOD2, PLOD3, PRKCA, PXDN, SCUBE1, SDC3, SERPINE1, SH3PXD2A, SPARC, TGFB3, THBS1, TNC, TNN, VCAN
Column: ADVS-12-2415756-s006.xlsx-Supplementary_Table_6-Unnamed_3

Genes (14): CCL2, CLEC3B, COL14A1, CXCL12, GSN, HAS1, HAS2, IL11, IL1A, IL1R1, IL6, LIF, LY6G6C, MAFF
Column: ADVS-12-2415756-s006.xlsx-Supplementary_Table_6-Unnamed_4

Genes (13): ACTA2, CCN2, COL12A1, COL1A1, COL5A1, COL6A1, MMP11, PDGFRB, TAGLN, TGFB1, THY1, TNC, VIM
Column: ADVS-12-2415756-s006.xlsx-Supplementary_Table_6-Unnamed_5

Genes (29): ACAN, ADAM12, ADAM8, ADAMTS14, COL10A1, COL11A1, COL1A1, COL1A2, COL3A1, COL5A1, COL5A2, COL5A3, COL7A1, COMP, FAP, FN1, ITGAX, LOXL2, MFAP2, MMP1, MMP12, MMP9, POSTN, SERPINH1, SPP1, SULF1, TGFB1, TIMP1, VCAN
Column: ADVS-12-2415756-s006.xlsx-Supplementary_Table_6-Unnamed_6

Genes (33): AHNAK2, ANXA8L1, AQP3, CAST, CAV1, CD109, COL7A1, CSTA, DHRS9, EMP1, FLNA, GAPDH, GJB5, GPR87, KRT13, KRT17, KRT19, KRT5, KRT6A, KRT7, LY6D, MT2A, MTSS1, PKP1, PTPN13, S100A2, SACK1A, SEMA3C, SLC2A1, SLITRK6, SPRR1B, TNS4, YBX3
Column: ADVS-12-2415756-s006.xlsx-Supplementary_Table_6-Unnamed_7

Genes (30): AGR2, AGR3, ALDH2, ANXA10, ANXA13, BCAS1, CAPN5, CDH17, CEACAM5, CEACAM6, CLDN18, CTSE, CYSTM1, FAM3D, GPX2, IL1R2, LGALS4, LYZ, MUC13, ONECUT2, PRSS3, REG4, S100A6, SLC44A4, SPINK1, TFF1, TFF2, TFF3, TSPAN8, VSIG2
Column: ADVS-12-2415756-s006.xlsx-Supplementary_Table_6-Unnamed_8

Genes (11): CDK1, CENPF, HMGB2, MKI67, PCLAF, PTTG1, STMN1, TK1, TOP2A, TYMS, UBE2C
Column: ADVS-12-2415756-s006.xlsx-Supplementary_Table_6-Unnamed_9

Genes (200): ADAR, APOL6, ARID5B, ARL4A, AUTS2, B2M, BANK1, BATF2, BPGM, BST2, BTG1, C1R, C1S, CASP1, CASP3, CASP4, CASP7, CASP8, CCL2, CCL5, CCL7, CD274, CD38, CD40, CD69, CD74, CD86, CDKN1A, CFB, CFH, CIITA, CMKLR1, CMPK2, CMTR1, CSF2RB, CXCL10, CXCL11, CXCL9, DDX60, DHX58, EIF2AK2, EIF4E3, EPSTI1, FAS, FCGR1A, FGL2, FPR1, GBP4, GBP6, GCH1, GPR18, GZMA, HELZ2, HERC6, HIF1A, HLA-A, HLA-B, HLA-DMA, HLA-DQA1, HLA-DRB1, HLA-G, ICAM1, IDO1, IFI27, IFI30, IFI35, IFI44, IFI44L, IFIH1, IFIT1, IFIT2, IFIT3, IFITM2, IFITM3, IFNAR2, IL10RA, IL15, IL15RA, IL18BP, IL2RB, IL4R, IL6, IL7, IRF1, IRF2, IRF4, IRF5, IRF7, IRF8, IRF9, ISG15, ISG20, ISOC1, ITGB7, JAK2, KLRK1, LAP3, LATS2, LCP2, LGALS3BP, LY6E, LYSMD2, MARCHF1, MT2A, MTHFD2, MVP, MX1, MX2, MYD88, NAMPT, NCOA3, NFKB1, NFKBIA, NLRC5, NMI, NOD1, NUP93, OAS2, OAS3, OASL, OGFR, P2RY14, PARP12, PARP14, PDE4B, PELI1, PFKP, PIM1, PLA2G4A, PLSCR1, PML, PNP, PNPT1, PSMA2, PSMA3, PSMB10, PSMB2, PSMB8, PSMB9, PSME1, PSME2, PTGS2, PTPN1, PTPN2, PTPN6, RAPGEF6, RBCK1, RIGI, RIPK1, RIPK2, RNF213, RNF31, RSAD2, RTP4, SAMD9L, SAMHD1, SECTM1, SELP, SERPING1, SLAMF7, SLC25A28, SOCS1, SOCS3, SOD2, SP110, SPPL2A, SRI, SSPN, ST3GAL5, ST8SIA4, STAT1, STAT2, STAT3, STAT4, TAP1, TAPBP, TDRD7, TMT1B, TNFAIP2, TNFAIP3, TNFAIP6, TNFSF10, TOR1B, TRAFD1, TRIM14, TRIM21, TRIM25, TRIM26, TXNIP, UBE2L6, UPP1, USP18, VAMP5, VAMP8, VCAM1, WARS1, XAF1, XCL1, ZBP1, ZNFX1
Column: ADVS-12-2415756-s006.xlsx-Supplementary_Table_6-Unnamed_10

Paper: PMC12079351
